Source: Rummagene, which extracts columns of genes from supplementary tables. Genes are given as human symbols even where the study used another organism, and not in the table's order.

Genes (8): CCAR2, COL18A1, ERBB2, FLNA, KIF16B, KIFBP, PHKA1, RECQL5
Column: 2051-1426-3-S2-P40.nxml--Mutated_antigen
Caption: Mutation reactive TCRs identified by CD137 upregulationCOL18A1ERBB2KIAA1279KIAA1967PHKA1FLNAKIF16BFBOX21RECQL5Not yet identified at individual gene level

Paper: PMC4645261
